Paper: PMC3433372
Gene lists read by software from the paper's tables and supplementary files (Rummagene). Names were converted to human gene symbols, whatever the organism studied; row order is not kept.

Column: 1471-2350-13-30.nxml--Unnamed_2; 1471-2350-13-30-S1.xls-Supp_Table_1-Unnamed_3; 1471-2350-13-30-S1.xls-Supp_Table_2-Unnamed_4; 1471-2350-13-30-S1.xls-Supp_Table_3-Unnamed_1; 1471-2350-13-30-S1.xls-Supp_Table_5-Unnamed_1; and 1 more
Caption: NHW, eight of the 11 SNPs in NHW were consistent with Soranzo et al. (**2**)  Regression coefficients of 11 HbA1c-associated SNPs on HbA1clevels by race-ethnicity, Third National Health and Nutrition Examination Survey (NHANES III)Nearest GeneSPTA1ABCB11/G6PC2HFEGCKANK1HK1MTNR1BATP11A /FN3KTMPRSS6
Genes (8): SPTA1, HK1, TMPRSS6, HFE, ANK1, MTNR1B, FN3K, GCK

Column: 1471-2350-13-30-S1.xls-Supp_Table_6-Unnamed_2
Caption: Risk allele frequencies across the **1**  Additional file 1 Table S1. Weighted Risk (HbA1c-raising) allele frequencies of 11 HbA1c-associated SNPs by race-ethnicity, Third National Health and Nutrition Survey (NHANES III); Table S2. Weighted allele and genotype frequencies of 11 HbA1c-associated SNPs by race-ethnicity, Third National Health and Nutrition Examination Survey (NHANES III) versus HapMap; Table S3. Power calculations for HbA1c at alpha=0.05 and alpha=0.05/11 (Bonferroni corrected) assuming similar effect sizes to those published by Soranzo et al. (2010); Table S4. Adjusted mean HbA1c levels (%) and an 8-SNP "non-glycemic" genetic risk score by race-ethnicity, Third National Health and Nutrition Examination Survey (NHANES III); Table S5. Power calculations for mortality at alpha=0.05 and alpha=0.05/11 (Bonferroni corrected); Table S6. Number of LD blocks in 500 kb regions flanking each SNP (based on Haploview version 4.2, HapMap release 27, build 36, Phases II and III, February 2009) and Table S7. Scans for signatures of population differentiation and natural selection in 2Mb regions surrounding 10 SNPs associated with HbA1c in Europeans from Haplotter queries by SNP and queries by locus (2Mb regions)  Click here for file
Genes (7): TMPRSS6, ANK1, GCK, FN3K, HFE, HK1, SPTA1
